Gene lists read by software from the paper's tables and supplementary files (Rummagene). Names were converted to human gene symbols, whatever the organism studied; row order is not kept.

Genes (789): A1CF AADAC AARD ABCA9 ABCC2 ACAP1 ACCS ACSS3 ACTR6 ACY3 ADAMTS1 ADAMTS10 ADAMTS3 ADAMTS6 ADCY10 ADCY7 ADCY9 ADD2 ADGRE1 ADGRF4 ADGRL3 ADHFE1 ADM ADRA1D AK6 AKAP6 ALDH1A2 ALOXE3 AMH AMIGO3 AMT ANGPTL2 ANKRD44 ANXA10 AP1S3 APC2 APOBEC3F ARAP2 ARG2 ARHGAP33 ARHGAP8 ARHGAP9 ARL14EP ARNT2 ARPP21 ARTN ASB5 ASH1L ASPM ATAD5 ATP5MF-PTCD1 ATP6V0D2 ATP8A1 B3GALT5 B4GALT6 BAZ2B BCAS1 BCL2L2-PABPN1 BCL9L BEST3 BHLHA15 BMS1 BORCS8-MEF2B BST2 BTBD18 BTK C14orf39 C16orf46 C16orf89 C16orf95 C19orf81 C1QTNF12 C1QTNF4 C1QTNF5 C20orf204 C2CD4A C2orf72 C4orf46 C7orf57 CA5A CABCOCO1 CABP1 CACNA1A CACNA2D1 CAMK2A CATSPER1 CATSPERZ CBX3 CCDC110 CCDC146 CCDC66 CCDC82 CCL26 CCN5 CD300C CD34 CD74 CD82 CDC42EP3 CDH11 CDKL1 CDRT4 CEACAM5 CEMP1 CEND1 CENPE CENPQ CEP162 CEP70 CETN3 CFAP74 CGB8 CHRDL1 CHRFAM7A CHST6 CHURC1-FNTB CKAP5 CLDN11 CLDND2 CLIP3 CLTRN CLUL1 CNKSR2 CNTD1 CNTN1 CNTNAP3 COL11A1 COL2A1 COLEC10 COMMD3-BMI1 CORO2B CORO7-PAM16 CP CPA4 CPEB1 CPEB3 CPEB4 CPED1 CRABP1 CRACD CRAMP1 CREBBP CRYAB CRYGS CRYM CSNK2A3 CST4 CTNNA2 CTNNAL1 CWH43 CXCL3 CXCL8 CXCR5 CXCR6 CXorf58 CYP26B1 CYP2B6 CYP2E1 CYP39A1 DAAM2 DACT1 DBT DCDC1 DDI2 DDX60L DEMA1 DENND5B DEPDC1 DGKG DGLUCY DICER1 DKK3 DLK2 DMD DNAH11 DNAH14 DNAJA4 DNAJB13 DNM3 DOCK10 DRC11 DRC7 DUOX1 DUSP19 EAF2 EEF1AKMT2 EGLN1 EML5 ERMN ESCO1 ESM1 ESRP1 ESRRG ETAA1 ETV7 EVC EXOC3L1 EYA2 F3 FABP3 FABP7 FAM110D FAM111B FAM135B FAM156B FAM167A FAM169A FAM171B FAM174B FAM178B FAM186B FAM228A FAM228B FAM3D FAM86B1 FAM86B2 FANCM FAT4 FBXL18 FBXO15 FBXO25 FCGBP FCGR1A FGF14 FGF7 FGL2 FHIP1A FKBP3 FKBP7 FLG FLRT1 FMC1-LUC7L2 FNDC8 FOLH1 FOS FOSB FOXD4L5 FOXH1 FOXJ1 FRG2 FSBP FSCN2 FSD2 FSTL4 FSTL5 G2E3 GABRB3 GAS2L3 GBA1 GCNT1 GCNT3 GIN1 GKAP1 GLB1L2 GLMN GLRX5 GLYATL2 GMFB GNL3L GNMT GNRH1 GOLGA2 GOLGA8K GOLGA8Q GPATCH2L GPATCH8 GPC3 GPR156 GPR160 GPR63 GPR75-ASB3 GPR85 GPRC5A GPT GRAP GREM1 GRIK5 GTF2I GUCY1A1 GXYLT2 H1-3 H1-6 H2BC17 H3C7 H4C16 HAO1 HBEGF HDAC9 HECTD2 HECW1 HELZ HEPH HERC1 HERC2 HERC3 HES4 HESX1 HIVEP1 HKDC1 HMOX1 HOXA6 HOXD3 HPCA HSPA1A HSPA1B HSPA6 HSPB8 HSPE1-MOB4 ICA1 IFI27 IFITM3 IFNE IGDCC4 IGF2BP1 IGFN1 IGLON5 IGSF11 IGSF3 IGSF5 IL1B IL1R1 IL31RA IL33R INMT INSYN2B ITGA4 ITGB3 ITGB3BP JDP2 KANTR KAT6A KCND2 KIAA1217 KIF27 KIF5A KLHL11 KLHL28 KLHL33 KLK11 KLK4 KLRG2 KMT2A KMT2D KNL1 KPNA7 KRT37 KRT6A KRT83 KTN1 LAMA1 LAMC3 LCA5 LCA5L LCP1 LDLRAD2 LIG3 LIMS3 LINGO1 LMO7 LOC102724594 LONRF3 LPAR4 LPAR6 LRP6 LRP8 LRRC15 LRRC24 LRRCC1 LRRN2 LRRN4 LSM5 LURAP1 LYN LYPLAL1 MAF MAGED4 MAL MALRD1 MAN2A1 MANEA MAOB MAP1LC3B2 MAP3K15 MATR3 MB MBD6 MBNL2 MBOAT1 MC4R MCC MCMDC2 MDFI MDH1B MED12L MED17 MEGF11 METTL25 MFAP3 MFAP3L MICAL2 MICAL3 MICU3 MID2 MIEF1 MILR1 MISP3 MLC1 MMP2 MMRN1 MN1 MNMIP1 MNS1 MON1B MORN5 MOV10L1 MOXD1 MRGPRF MRPL1 MSANTD3-TMEFF1 MSS51 MTCL2 MTCL3 MTMR8 MUC15 MYADML2 MYBL1 MYCN MYH7B MYL10 MYLK MYLK4 MYO9A MYOC MYOM3 N4BP2 N4BP2L2 NAPSA NAV1 NBPF20 NCKAP1L NCOR1 NCR3LG1 NDUFC2-KCTD14 NECTIN4 NELL2 NEU2 NIM1K NKAIN1 NLGN4X NLRC4 NLRP1 NLRP11 NLRP12 NOL4 NOMO3 NOS1AP NPAS1 NPIPA3 NPIPB15 NPNT NPR3 NR4A2 NR4A3 NSUN5 NTM NUCB2 NUDT10 NUDT4B NUDT7 NUDT8 OAS3 OLFM2 OSBP2 OTOS PADI1 PADI2 PADI3 PAMR1 PARPBP PAX3 PCDH17 PCDHA10 PCDHA3 PCDHGA1 PCDHGA12 PCDHGA4 PCDHGB1 PCDHGB3 PCDHGC3 PCDHGC4 PCSK9 PDE12 PDP2 PDPR PDZD9 PDZRN3 PERM1 PEX5 PFDN4 PGF PHC3 PIEZO2 PKD1 PKD2 PKHD1L1 PLA2G2A PLA2G4B PLAAT1 PLCXD2 PLD1 PLEC PLEKHM1 PLEKHM3 PLGLB1 PMS1 PMS2 POC1B-GALNT4 PODXL POLR1B POLR2A POMK PON1 POTED POU2F2 PPAN-P2RY11 PPARGC1B PPIP5K1 PPP1R1B PRAC1 PRG2 PRKAR2A PROSER3 PRRG2 PRSS35 PSPH PSPN PTCD3 PTGES3L-AARSD1 PTGS2 PTH1R PTPN20 PWP2 PWWP3B PYGO1 QKI RAB33A RAD50 RAMP2 RAPH1 RASGEF1B RASL11B RBM14-RBM4 RELL1 RFESD RGL4 RGPD3 RGPD5 RGPD6 RGPD8 RHOJ RIMS2 RMI1 RNASEL RNF150 RNF180 RORC RPL36A-HNRNPH2 RRN3 RSAD2 RSKR RSPH10B RSPH10B2 RTN4RL1 RUMY3 S100A2 SAMD12 SAXO5 SBSPON SCN11A SCN3A SCOC SCUBE2 SCX SDHD SDR42E1 SEC23A SENP7 SERPINA6 SERPINI2 SESN3 SFMBT2 SGCZ SH2D1A SH2D1B SH3GL2 SH3GL3 SHANK1 SHC2 SHISAL1 SIX3 SKOR1 SLC11A1 SLC1A3 SLC1A6 SLC22A1 SLC22A31 SLC25A1 SLC2A13 SLC35E2B SLC38A11 SLC40A1 SLC44A5 SLC7A5 SLC7A6 SLC9A4 SLCO1B3 SLF1 SLFN11 SLIT1 SLPI SLX1B SMAD9 SMG1 SMPD4 SNX14 SNX22 SNX30 SOCS7 SOWAHA SOX30 SPATA24 SPATA4 SPDYE2 SPDYE6 SPEF1 SPEN SPINK13 SPON2 SRCAP SRFBP1 SRPK3 SS18L2 SSTR1 STARD8 STC2 STEAP4 STIMATE-MUSTN1 STON1-GTF2A1L STRA6 STRN STX11 STX1B SULT1A2 SULT1A4 SUMO1 SWT1 SYCE1L SYCP2 SYDE2 SYN2 SYT15 SYT16 TAF13 TANC2 TAPBPL TASOR2 TATDN1 TBC1D30 TBC1D3I TBC1D5 TBX19 TBX20 TCEANC2 TCN1 TCP10L TCP11L1 TDRD6 TENM2 TENM3 TF TFCP2L1 TFF2 TFF3 TFRC TGDS TGM2 THNSL1 THSD1 TKTL2 TLR4 TLR9 TLX2 TMED6 TMEFF2 TMEM132B TMEM150C TMEM151B TMEM170B TMEM178A TMEM191C TMEM238 TMEM253 TMOD1 TMOD2 TMPPE TMPRSS9 TMSB15A TMTC3 TNFAIP3 TNFSF12-TNFSF13 TNFSF15 TNNC1 TNNI1 TNRC6B TP73 TRAF6 TRANK1 TRDMT1 TRIM17 TRIM23 TRIM58 TRIM74 TTC28 TTK TUBGCP4 TVP23A TVP23C TVP23C-CDRT4 UBE2V2 UBXN10 UCN USH1G USP1 USP49 VBP1 VN1R1 VPS26A VWF WDR17 WFDC10B WFDC3 WIPF2 WNK1 XRCC4 YJEFN3 ZBED6 ZBTB38 ZBTB41 ZBTB43 ZC3HAV1L ZCWPW2 ZDHHC11B ZEB1 ZEB2 ZFP36L1 ZMAT4 ZNF142 ZNF148 ZNF181 ZNF302 ZNF334 ZNF33B ZNF417 ZNF441 ZNF449 ZNF492 ZNF512 ZNF527 ZNF540 ZNF559-ZNF177 ZNF569 ZNF577 ZNF587 ZNF611 ZNF624 ZNF638 ZNF652 ZNF680 ZNF699 ZNF704 ZNF710 ZNF749 ZNF852 ZNF860 ZNF92 ZNF99 ZNG1F ZP1 ZSCAN23
Column: mmc2.xlsx-PC-3_Prostate_cancer_DE-Symbol
Caption: that the SGN1 groups were noticeably distinct from the controls (Figures S5A and S5B; **Table S1**)  Table S1. The expressed genes in the xenografts derived from prostate cancer PC-3 and breast cancer MDA-MB-231 obtained from RNA sequencing, related to Figure 7

Genes (763): ABCG2 ABHD14A-ACY1 ABI3 ABI3BP ACADL ACADSB ACBD5 ACRBP ACTC1 ADAM12 ADAM21 ADAM9 ADAMTS1 ADAMTS14 ADAMTS6 ADAMTSL4 ADGRF1 ADGRG6 ADTRP AEBP1 AGMAT AGPS AHCTF1 AK5 AKR1B10 ALCAM ALDH1A1 ALDH1A2 ALDH1L1 ALDH6A1 ALOXE3 ALPK2 ALPK3 ALPL ALPP AMELX AMY2B ANGPTL4 ANKK1 ANKLE1 ANKRD1 ANKRD22 ANKRD26 ANKRD35 ANXA8 ANXA8L1 AOC3 AOX1 AQP1 ARHGAP30 ARHGAP42 ARPC4-TTLL3 ASTN2 ATAD3C ATF3 ATG9B ATP6V1G2 B3GALNT1 B3GALNT2 B3GALT1 BARX2 BEND4 BEST3 BHLHE41 BIRC3 BMF BMS1 BNIPL BSN BSPRY C10orf90 C10orf95 C16orf46 C1QTNF12 C20orf204 C2CD4B C3 C4A C8orf44-SGK3 C8orf88 CA11 CA2 CACNG6 CALCR CAPS CASZ1 CATSPERZ CCBE1 CCDC102B CCDC110 CCDC148 CCDC152 CCDC191 CCN1 CCN2 CCN5 CCR10 CCR6 CCT6B CD177 CD207 CD300C CD52 CD72 CDC37 CDH11 CDH2 CDK3 CDSN CECR2 CEL CELF6 CEMIP CFAP70 CFI CH25H CHML CHRM4 CHRNA7 CHURC1-FNTB CILP2 CLDN22 CLDN5 CLEC18B CLEC2D CLEC4F CLIC5 CMKLR1 CNGB1 CNR1 CNTD1 CNTN1 COBLL1 COL10A1 COL11A2 COL16A1 COL17A1 COL22A1 COL5A3 COMMD3-BMI1 CORIN CPAMD8 CPEB1 CPEB4 CPED1 CPLX1 CPM CRACD CREB3L3 CRIM1 CRISP2 CRISPLD1 CRYAB CRYBA4 CSAG2 CT47A12 CTSE CUX2 CXCL1 CXCL3 CXCL8 CXCR5 CYP1B1 CYP4F3 CYP4X1 DACT2 DAW1 DDI2 DEFB1 DENND2D DHH DIRAS3 DISP3 DKK3 DLC1 DLX1 DMBT1 DMRT1 DNAH10 DNAH3 DNAJC28 DNAJC6 DNASE1L2 DOCK8 DRC10 DRC3 DYSF DZANK1 EBF2 EBI3 EDN1 EDN2 EEA1 EHF EIF3CL EIF4EBP3 ELAVL3 ELFN1 ENDOU ENHO ENO4 ENTHD1 ERMN ERVMER34-1 ESCO2 ESM1 ESRRG ETFBKMT EVA1B F8A3 FABP7 FAM110B FAM133A FAM151B FAM169A FAM220A FAM221A FAM229A FAM3D FAM81A FANK1 FAXDC2 FBN2 FBP1 FBXO39 FCGR2A FER FERMT1 FGD3 FGD4 FGF13 FIBIN FITM1 FLG2 FLRT3 FMC1-LUC7L2 FNIP2 FOSB FOXD4L1 FOXD4L4 FOXE3 FRMD6 FRRS1 FSBP FSD2 FSTL4 FUT1 FXYD1 GABRE GALNT15 GAREM2 GAS2L3 GCNT1 GCNT4 GCOM1 GDF5 GIMAP2 GIPR GJC1 GLDC GLIS1 GLMN GLS2 GNB4 GNGT2 GNMT GOLGA6L10 GOLGA8G GOLGA8H GOLGA8Q GP6 GPC2 GPR35 GPR50 GPR75-ASB3 GPR83 GPRASP1 GRAMD1C GRAMD2A GRIK4 GSDMB GSDMC GSG1 GSX2 GULP1 GUSB H2AC18 H2AC4 H2BW2 H4C16 HAL HAS3 HBA1 HDAC9 HECW1 HEG1 HEY1 HLA-DRB5 HMBOX1 HMGCLL1 HMGCS2 HMOX1 HMSD HNRNPA1L2 HOXB13 HOXD11 HPX HS3ST2 HS3ST3A1 HS6ST2 HSD17B2 HSD17B3 HSFX1 HSPA6 HYCC2 ICAM1 ID2 ID3 ID4 IDO1 IFIH1 IGF2BP1 IGFBP1 IGFBP5 IL1RAPL1 IL23A IL6 IL6R IL6ST IL7R INHBA IQCN IRAG2 ITGAV ITGB2 ITGB3 ITK KCNAB3 KCNH3 KCNIP2 KCNIP4 KCNQ4 KCNQ5 KDF1 KIF21B KISS1 KLF15 KLF8 KLHL31 KLHL32 KLHL38 KLK8 KLKB1 KLRK1 KRT15 KRT3 KRT4 KRTAP2-3 LAIR1 LAIR2 LAMC2 LARP4 LASP1NB LDLRAD2 LEFTY1 LGALS9 LGALS9B LGI2 LIMCH1 LIMS1 LONRF3 LPA LPAR3 LRP10 LRP8 LRRC15 LRRC2 LRRC70 LRRN4 LTB LY75 MAGEA10 MAGI2 MAN2A1 MAOB MAP1LC3B2 MAP2K6 MAP3K2 MAP6 MAPK15 MAT1A MATCAP2 MATK MATR3 MCF2L2 MDM2 MEDAG MFAP4 MFNG MGAT3 MGAT4A MGP MICAL2 MIER3 MIMS1 MMP1 MMP10 MMP28 MMP7 MPP4 MPP7 MROH6 MS4A15 MSMP MSS51 MST1 MT-CO1 MT-ND1 MT-ND4L MT-ND5 MT-ND6 MTMR9 MTPAP MUC12 MUC20 MUC6 MYCN MYH1 MYH2 MYH7B MYL5 MYO3A MYO7B MYOZ3 N4BP3 NANOGNB NAV3 NDP NDST3 NDUFC2-KCTD14 NECAB1 NECAB2 NEK8 NEURL3 NFE2 NFKB2 NFXL1 NHLH1 NLGN3 NLRP3 NMBR NME5 NMUR2 NOS1AP NOS2 NOS3 NPBWR1 NPC1L1 NPFF NPIPB11 NPIPB9 NPNT NPR1 NPTX2 NSG2 NTNG1 NXF2B OBSCN OTOG OTOGL OXCT2 PALM2AKAP2 PAQR5 PAQR6 PARD6B PARVB PCDHA13 PCDHB4 PCDHGA1 PCDHGA11 PCDHGA2 PCSK9 PDE3A PDK4 PDP1 PDZK1 PER1 PGBD4 PGCKA1 PHC3 PI16 PIEZO2 PIK3C2A PIK3CG PIWIL4 PJVK PLA2G4B PLCXD2 PLGLB1 PLIN4 PMS2 PNCK PNLDC1 PNMT PODNL1 PODXL POLI POLN POLR2A POMK POPDC2 POU2F2 PPAN-P2RY11 PPEF1 PRDM5 PRF1 PRH1 PRKCH PRKG2 PRODH PROM1 PROSER2 PROX1 PRR11 PRSS8 PSG4 PSG9 PSPH PTGS1 PTGS2 PTPRCAP PTPRR PYGM QKI QRICH2 RAB40A RAB7B RAET1L RAPSN RASGRP3 RASSF6 RCN1 RELB REM2 RERGL RESF1 RGL4 RGPD2 RGPD3 RGPD5 RGS1 RHBDL1 RHBDL3 RIMBP3C RIMS2 RMDN2 RNF150 ROPN1B ROR1 RPRML RPS6KA5 RPS6KL1 RRAD RTL9 SAA1 SAA2 SACK1A SAMD12 SAMD3 SARM1 SAT1 SBSPON SCARF1 SCG2 SCHIP1 SCN2B SCNN1D SCO2 SEC14L5 SEMA3E SEMA3G SEMA4A SGMS2 SH2D3C SHISA8 SIGLEC7 SLA2 SLAMF9 SLC12A8 SLC16A7 SLC25A20 SLC25A27 SLC27A6 SLC28A3 SLC38A5 SLC38A6 SLC6A16 SLC6A4 SLC7A9 SLC9A2 SLC9A4 SLCO4C1 SLCO5A1 SLIT3 SMIM10 SMIM10L2B SMIM11 SMPD3 SNCAIP SNX14 SOCS1 SOST SOX2 SP140 SP4 SPACA6 SPACDR SPATA1 SPATA17 SPATA24 SPATA9 SPI1 SPICE1 SPNS2 SPNS3 SPOCK2 SPRY3 SRCIN1 SRD5A3 SSX1 ST6GALNAC5 STAC3 STARD4 STIMATE-MUSTN1 STK26 STX11 SYCE1L SYDE2 SYNC SYT16 SYT9 SYTL5 TAF13 TAL1 TAS2R14 TBC1D3L TBX20 TC2N TCIM TCP10L TENM1 TENM2 TENT5B TERT TEX9 TFF1 TFF3 TFRC TGFB3 TGM1 TGM2 TGM4 THBS1 THRB THSD7A TIGD7 TLK2 TLL2 TLR7 TLR9 TMED7 TMEFF1 TMEM135 TMEM178A TMEM221 TMEM266 TMEM61 TMPRSS13 TMPRSS3 TMT1B TNFAIP3 TNFRSF25 TNFSF18 TNNI1 TNXB TRANK1 TRIB2 TRIM46 TRIM6-TRIM34 TRIM73 TRIM74 TRPA1 TRPM2 TRPV3 TRPV6 TSGA10 TSPAN8 TTC28 TTC39B TTLL13 TTLL2 TTLL3 TUB TUBA3C TVP23A UBD UCP3 ULBP3 UMODL1 UNC79 USH2A UTRN VANGL2 VCX VGLL3 VIL1 VNN1 VWA5B2 WDR17 WDR31 WDR97 WIPF3 WNT10B WNT8B WWC1 YIPF4 YJEFN3 YPEL2 ZBED6 ZBP1 ZBTB16 ZBTB7C ZDHHC11 ZDHHC11B ZDHHC2 ZNF138 ZNF14 ZNF177 ZNF253 ZNF33B ZNF404 ZNF417 ZNF443 ZNF518A ZNF529 ZNF546 ZNF547 ZNF572 ZNF607 ZNF615 ZNF616 ZNF699 ZNF780B ZNF799 ZNF805 ZNF808 ZNF843 ZNF850 ZNF90 ZNRF2 ZP3 ZRANB3 ZSCAN23
Column: mmc2.xlsx-MDA-MB-231_Breast_cancer_DE-Symbol

Genes (45): ACVR2B ANKRD50 ANLN ARHGAP11A ASPM BPTF BUB1 CALHM6 CASP14 CCNA2 CDK1 CENPF CEP55 CFL2 CKAP2L DBF4 DCP2 DEPDC1 DLGAP5 DSCAM ECT2 ERCC6L FANCD2 FBXL20 FBXO5 HMMR KBTBD8 KIF14 MAP4K2 MKI67 MYNN NUP50 PCGF5 RAD54B SHCBP1 SPC25 TAF5 TFRC TNRC6A TOP2A TOX4 TTC9B TTK USP9X ZBTB6
Column: mmc6.xlsx-ODONNELL_TFRC_TARGETS_DN-Symbol
Caption: (DE) genes showed that the SGN1 groups were noticeably distinct from the controls (Figures **S5**)  Table S5. The core enrichment genes corresponding to SGN1 versus VNP-V in MDA-MB-231 breast cancer, related to Figure 7B

Genes (171): ADM AKAP10 ANXA1 ARHGAP5 ARPP19 ATF1 ATXN3 BACH1 BCL10 BCL2L2 BCL6 BLZF1 BRAP BRCA1 CAPZA2 CCL5 CCN1 CCP110 CD2AP CD55 CDC27 CDK17 CELF1 CEP43 CETN3 CHEK1 CLK1 COPS2 CPEB3 CREB5 CREBZF CXCL1 CXCL10 CXCL2 DCTN6 DDIT3 DHRS2 DNAJB6 DNAJB9 DYRK1A EGR3 EIF2AK2 EIF4E EYA4 FBXO28 FXR1 GABARAPL1 GADD45A GBP1 GEMIN2 GNA13 GNAI1 GULP1 HSPA1L IFI16 IFI44L IFIT2 IFIT3 IFRD1 IREB2 KIN KLF6 KPNA5 KRR1 MAK16 MAP2K4 MAP3K1 MAP4K5 MBTPS2 MCL1 MED13L MID1 MKLN1 MOB4 N4BP1 NAIP NECAP1 NEK7 NF1 NFKBIA NR1D2 NR3C1 NRAS NRIP1 NUFIP1 OTUD3 OTUD4 PANK3 PAWR PEX13 PIR PMAIP1 PNO1 POLR1F POLR2M POLR3F PPM1A PPP1R15A PRKAA1 PRP4K RAB21 RAB3GAP1 RAB5A RAD51AP1 RBMS1 RCAN1 RCHY1 RLF RND3 RNMT RPE RRAS2 RSAD2 RSRC2 RYBP SECISBP2L SHOC2 SHOX2 SIKE1 SLC2A3 SMAD5 SNAPC1 SNRK SP1 STK17B STRN3 STX3 SYF2 TAF1A TAF5 TBC1D9 TGDS THOC2 THUMPD1 TIAL1 TIMM17A TIPARP TLK1 TMCC1 TNFAIP3 TRIM21 TRPC1 UBA3 UBE2D1 UBE2H UBE2V2 UGCG USP9X WASL WEE1 WTAP YAP1 YTHDC1 ZBTB6 ZC3HAV1 ZEB1 ZEB2 ZFX ZNF189 ZNF217 ZNF24 ZNF254 ZNF264 ZNF292 ZNF391 ZNF44 ZNF516 ZNF518A ZNF529 ZNF623 ZZZ3
Column: mmc6.xlsx-DEBIASI_APOPTOSIS_BY_REOVIRUS_I-Symbol

Genes (75): ABCA1 ATP2B1 BCL6 BIRC2 BIRC3 CCL5 CCN1 CCNL1 CFLAR CSF1 CSF2 CXCL1 CXCL10 CXCL2 CXCL3 CXCL6 DNAJB4 DRAM1 EDN1 EGR1 EGR2 EGR3 F3 FOSL2 GADD45A GCH1 ICAM1 ICOSLG IL12B IL1B IL23A IL6 IL6ST IL7R INHBA JUNB KDM6B KLF6 MAP3K8 MCL1 MYC NAMPT NFE2L2 NFKB1 NFKB2 NFKBIA NFKBIE NR4A3 PANX1 PDLIM5 PFKFB3 PLK2 PPP1R15A PTGER4 PTGS2 PTX3 RCAN1 REL RELB RIGI RIPK2 RNF19B SERPINB2 SERPINB8 SLC2A3 SMAD3 SOD2 STAT5A TIPARP TNFAIP3 TNFRSF9 TNIP1 TRAF1 ZBTB10 ZC3H12A
Column: mmc6.xlsx-HALLMARK_TNFA_SIGNALING_VIA_NFK-Symbol

Genes (95): ABHD5 ADAM17 ADD1 AK4 AP2B1 AR ARHGAP1 ATXN2 BIRC6 BPTF BRD8 CAMSAP1 CDK2 CELF1 CHORDC1 CPEB4 DCAF7 DDX17 DENND11 DHODH DONSON DUSP8 DYNC1H1 E2F3 EML4 EPB41 ESR2 FNBP4 FOLH1 FOXM1 FUS G3BP1 GNL3L GSK3B HMBOX1 HSPA1A HSPA6 IBTK INTS8 ITPR1 KDM5A KLHL28 LARP1 LIMD1 LONRF2 LRCH3 LRRC37A3 LYN MSI2 NSD1 NTM NUB1 ORC6 PABPC1 PAICS PDLIM5 PDP1 PLXNA1 PRKAB2 PRLR PRRC1 RAB6B RAD23B RASAL2 RBBP5 RBM39 RECK SECISBP2 SEL1L SIKE1 SLC16A1 SLC7A5 SMG1 TAOK1 TARS1 TGFBRAP1 TIPRL TMCC1 TMEM70 TPX2 TRIO TYRO3 U2SURP UBE2D3 UBE2O UBFD1 VCAN VEGFA WDFY1 WNK1 ZBTB7A ZMYND8 ZNF148 ZNF281 ZNF395
Column: mmc4.xlsx-CHANDRAN_METASTASIS_UP-Symbol
Caption: identify the major pathways altered after SGN1 treatment (Figures 7A and 7B; Tables S2, **S3**)  Table S3. The core enrichment genes corresponding to SGN1 versus VNP-V in PC-3 prostate cancer, related to Figure 7A

Genes (37): ACVR1C ACVR2A AMHR2 BMP8B BMPR1A BMPR2 CDKN2B CREBBP CUL1 E2F4 EP300 ID2 INHBA INHBB MAPK1 MAPK3 MYC NODAL PPP2R1B RBL1 RBL2 RPS6KB1 SMAD1 SMAD2 SMAD3 SMAD4 SMAD5 SMAD9 SMURF1 SMURF2 SP1 TFDP1 TGFB3 TGFBR1 TGFBR2 THBS1 ZFYVE9
Column: mmc4.xlsx-KEGG_TGF_BETA_SIGNALING_PATHWAY-Symbol

Genes (21): AKT3 BRAF CAB39 EIF4B MAPK1 MAPK3 PDPK1 PGF PIK3CB PIK3CD PIK3R1 PRKAA1 RICTOR RPS6KA3 RPS6KA6 RPS6KB1 RPTOR TSC1 ULK1 ULK2 VEGFA
Column: mmc4.xlsx-KEGG_MTOR_SIGNALING_PATHWAY-Symbol

Genes (57): ATF2 BRAF CHUK CREB1 DAXX ELK1 FOS IKBKB JUN MAP2K3 MAP2K7 MAP3K1 MAP3K10 MAP3K12 MAP3K14 MAP3K2 MAP3K3 MAP3K4 MAP3K9 MAP4K2 MAP4K3 MAP4K4 MAP4K5 MAPK1 MAPK13 MAPK14 MAPK3 MAPK6 MAPK7 MAPK8 MAPK9 MAPKAPK2 MAPKAPK3 MAX MEF2A MEF2C MEF2D MKNK1 MKNK2 MYC NFKB1 PAK1 PAK2 RAF1 RAPGEF2 RELA RPS6KA2 RPS6KA3 RPS6KA4 RPS6KA5 RPS6KB1 SHC1 SP1 TGFB1 TGFB3 TGFBR1 TRAF2
Column: mmc4.xlsx-BIOCARTA_MAPK_PATHWAY-Symbol

Genes (15): AKT3 CDKN1A CREB1 FOXO3 IRS1 MDM2 NR4A1 PDPK1 PHLPP1 PIK3CB PIK3R1 PTEN RICTOR THEM4 TRIB3
Column: mmc4.xlsx-REACTOME_PI3K_AKT_ACTIVATION-Symbol

Genes (94): ABL2 ACSS2 ADAM8 AHNAK AIMP2 AKAP12 ANAPC1 ANGEL1 ATP2B4 BEND3 BID BMAL1 BMAL2 CCDC86 CCNG2 CDCA8 CDK2 CGN COL1A1 COL5A1 COL8A2 CYTH2 DAB2 DDX18 DHODH DUOX1 DUSP2 EMP1 FAM168A FAM86B1 FARSA FCHSD1 FGD6 FGF11 FGFBP1 FLAD1 GEMIN5 GOLGA2 GPRC5A HK2 HSPA6 HSPD1 IMP4 IPO4 IRF9 KHNYN KICS2 LSG1 LTBP2 MKNK1 MTMR11 MYBBP1A MYC NDE1 NFKB2 NLE1 NLRP1 NOLC1 NOP2 NRP1 NUCLEOLIN OSBP2 PA2G4 PAICS PDLIM7 PDP1 PFKM PLD6 PLEC PLEKHG2 RNF213 RUNX1 SCFD2 SLC12A8 SLC19A1 SLC6A15 SLC6A8 SLITRK6 SMTN SMURF1 SORD SPTAN1 TAF4B TCOF1 TGM2 TNFAIP2 TTLL12 UBIAD1 UTP14A UTP20 UTP25 WDR12 WSB1 XPO5
Column: mmc4.xlsx-BILD_MYC_ONCOGENIC_SIGNATURE-Symbol

Genes (71): ACACA ACVR2B ANKRD50 ANLN ARHGAP11A AURKA BRCA2 BUB1 CALHM6 CCNA2 CCNB1 CDC20 CDC6 CDKN3 CENPA CENPF CEP55 CFL2 CHAF1A CKAP2L DCP2 DEPDC1B DIAPH3 DLGAP5 DSCAM ECT2 FANCD2 FBXL20 FBXO5 FKBP5 FOXM1 FUS G3BP1 GALT GNAQ GTSE1 HELLS HMMR KBTBD8 KIF11 KIF14 KIF20A LIN28B MAP4K2 MKI67 MYBL2 NCAPH NPNT NUP50 PCGF5 PLK1 PLK4 POLE2 RAD1 RAD54B RRM2 SACK1D SAMM50 SCD SHCBP1 SNX5 SPC25 TCEAL3 TFRC TNRC6A TOP2A TOX4 TTC9B TTK USP9X ZBTB6
Column: mmc5.xlsx-ODONNELL_TFRC_TARGETS_DN-Symbol
Caption: the major pathways altered after SGN1 treatment (Figures 7A and 7B; Tables S2, S3, **S4**)  Table S4. The core enrichment genes corresponding to SGN1 versus PBS in MDA-MB-231 breast cancer, related to Figure 7B

Genes (130): ADM AKAP10 ANAPC10 ARPP19 ATF1 ATF3 ATXN3 BACH1 BCL2L2 BCL6 BHLHE40 BLZF1 BRAP BRCA1 BTG3 BUB3 CAP2 CAPZA2 CCN1 CCN2 CCNE2 CCP110 CD2AP CDC27 CDK17 CEP43 CHEK1 CLK3 COPS2 CPEB3 CREB5 CREBZF CXCL1 CXCL10 CXCL2 DCTN6 DUSP1 DUSP3 DUSP8 EIF2AK2 EIF4E EYA4 FBXO28 GBP1 GNA13 GNAI1 GNAQ GULP1 H1-0 H2AC18 IFI35 IFIT2 IFIT3 IFIT5 IFITM3 IFRD1 IREB2 KLF6 KRR1 MAK16 MAP3K1 MAP4K5 MBTPS2 MED13L MID1 MKLN1 N4BP1 NEK7 NFKBIA NLE1 NR1D2 NR3C1 NRIP1 OTUD4 PANK3 PAWR PITPNB PMAIP1 PNO1 POLR2M PPAT PPP1R15A PRKAA1 PRP4K PSMB9 PTPN2 RAB3GAP1 RAB5A RAD51AP1 RLF RND3 RPE RRAS2 RSAD2 RSRC2 SAMHD1 SECISBP2L SIKE1 SLC2A3 SMAD5 SNAPC1 SNRK SP100 SP110 SREBF1 STK17B STRN3 TAF1A TAP1 TBC1D9 TDRD7 TLK1 TNFAIP3 UBE2L6 UGCG USP9X WEE1 YAF2 YAP1 ZC3HAV1 ZEB1 ZEB2 ZFX ZNF217 ZNF264 ZNF292 ZNF391 ZNF516 ZNF529 ZZZ3
Column: mmc5.xlsx-DEBIASI_APOPTOSIS_BY_REOVIRUS_I-Symbol

Genes (92): ATF3 ATP2B1 BCL6 BHLHE40 BIRC3 BTG3 CCL2 CCL20 CCN1 CCND1 CCNL1 CD44 CD69 CD83 CEBPD CFLAR CSF1 CSF2 CXCL1 CXCL10 CXCL2 DENND5A DNAJB4 DRAM1 DUSP1 EDN1 EGR1 ETS2 F3 FJX1 FOSB FOSL2 GADD45B GCH1 HBEGF ICAM1 IFIH1 IFIT2 IL15RA IL23A IL6 IL6ST IL7R INHBA IRS2 JUNB KLF4 KLF6 LAMB3 LDLR LIF MAFF MYC NAMPT NFE2L2 NFIL3 NFKB1 NFKB2 NFKBIA NFKBIE PANX1 PDLIM5 PER1 PFKFB3 PPP1R15A PTGER4 PTGS2 PTX3 REL RELB RIGI RIPK2 RNF19B SDC4 SERPINE1 SGK1 SLC2A3 SLC2A6 SMAD3 SOD2 STAT5A TAP1 TNFAIP3 TNFAIP6 TNFAIP8 TNFRSF9 TNFSF9 TNIP1 TRAF1 TRIP10 ZBTB10 ZC3H12A
Column: mmc5.xlsx-HALLMARK_TNFA_SIGNALING_VIA_NFK-Symbol

Genes (86): ADAM17 ADD1 AP2B1 ARHGAP1 ATXN2 BIRC6 BRD8 BTNL9 CAMSAP1 CBX4 CDKN2D CELF1 CPEB4 CSNK1G2 DCAF7 DDIT4 DENND11 DUSP8 DYNC1H1 E2F3 EP400 EPB41 ESR2 FN1 FOLH1 FUS GAPDH GNL3L GPR158 GSK3B HMBOX1 HOXC6 HSPA1A HSPA6 IBTK INTS8 ITPR1 KDM5A KLHL28 LARP1 LIMD1 LONRF2 LRCH3 LRRC37A3 LYN MAP3K8 MORF4L2 MTF2 NCK2 NFATC1 NSD1 NTM NUB1 PABPC1 PAICS PDLIM5 PDP1 PLXNA1 PRKAB2 RAB6B RASAL2 RECK RIPK2 SEL1L SLC7A5 SMG1 TGFBRAP1 TIPRL TMCC1 TMEM70 TPX2 TRIM3 TRIO TYRO3 U2SURP UBE2D3 UBE2O UBFD1 VEGFA WDFY1 WNK1 ZBTB7A ZMYND8 ZNF148 ZNF281 ZNF395
Column: mmc3.xlsx-CHANDRAN_METASTASIS_UP-Symbol
Caption: performed to identify the major pathways altered after SGN1 treatment (Figures 7A and 7B; **Tables S2**)  Table S2. The core enrichment genes corresponding to SGN1 versus PBS in prostate cancer, related to Figure 7A

Genes (30): ACVR1C ACVR2A BMP7 BMP8B BMPR2 CDKN2B CREBBP E2F4 EP300 ID2 INHBA INHBB LTBP1 MAPK1 MAPK3 MYC PPP2R1B RBL2 SMAD2 SMAD3 SMAD4 SMAD7 SMAD9 SMURF1 SMURF2 SP1 TGFB1 TGFB3 TGFBR2 ZFYVE9
Column: mmc3.xlsx-KEGG_TGF_BETA_SIGNALING_PATHWAY-Symbol

Genes (16): BRAF DDIT4 EIF4B MAPK1 MAPK3 PDPK1 PGF PIK3CD PIK3R1 PRKAA1 RPS6KA3 RPTOR TSC1 ULK1 ULK2 VEGFA
Column: mmc3.xlsx-KEGG_MTOR_SIGNALING_PATHWAY-Symbol

Genes (83): ABCC3 ABL2 ACSS2 ADAM8 AHNAK AKAP12 ALS2CL ATP2B4 BID BMAL1 BMAL2 CCDC86 CCNG2 CDCA8 CFLAR COL5A1 COL8A2 CYTH2 DAB2 DGKA DHRS1 EMP1 FAM168A FAM86B1 FARSA FCHSD1 FGD6 GEMIN5 GOLGA2 GPRC5A HK2 HSPA6 IMP4 IPO4 IRF9 KHNYN KICS2 LSG1 LTBP2 MKNK1 MYBBP1A MYC NDE1 NFKB2 NGFR NLRP1 NOLC1 NOP2 NRP1 OSBP2 PA2G4 PAICS PDLIM7 PDP1 PFKM PLAU PLD6 PLEC PLEKHG2 RNF213 RUNX1 SCFD2 SESTD1 SLC19A1 SLC6A8 SMTN SMURF1 SORD SPTAN1 TAF4B TCOF1 TGM1 TGM2 TNFAIP2 TRIOBP TTLL12 UBIAD1 UTP20 UTP25 VAMP1 WDR12 WSB1 XPO5
Column: mmc3.xlsx-BILD_MYC_ONCOGENIC_SIGNATURE-Symbol

Genes (55): ARAF ATF2 BRAF CEBPA CREB1 DAXX FOS GRB2 JUN MAP2K3 MAP2K7 MAP3K10 MAP3K11 MAP3K12 MAP3K14 MAP3K3 MAP3K6 MAP3K8 MAP3K9 MAP4K2 MAP4K3 MAP4K4 MAP4K5 MAPK1 MAPK13 MAPK3 MAPK7 MAPK8 MAPK9 MAPKAPK3 MAPKAPK5 MAX MEF2A MEF2C MEF2D MKNK1 MYC NFKB1 NFKBIA PAK1 PAK2 RAF1 RAPGEF2 RELA RIPK1 RPS6KA2 RPS6KA3 RPS6KA4 RPS6KA5 RPS6KB1 SHC1 SP1 TGFB1 TGFB3 TRAF2
Column: mmc3.xlsx-BIOCARTA_MAPK_PATHWAY-Symbol

Genes (15): CDKN1A CREB1 FOXO3 FOXO4 GSK3A IRS1 MDM2 NR4A1 PDPK1 PHLPP1 PIK3CB PIK3R1 PTEN THEM4 TRIB3
Column: mmc3.xlsx-REACTOME_PI3K_AKT_ACTIVATION-Symbol

Paper: PMC10313934
